Paper: PMC5101894
Gene lists read by software from the paper's tables and supplementary files (Rummagene). Names were converted to human gene symbols, whatever the organism studied; row order is not kept.

Column: mmr-14-05-4099.nxml--Gene_symbol
Caption: selected from the top 30 of the ToppGene and ToppNet ranks are shown in **Table IV**  Top 30 candidate genes of ToppGene and ToppNet prioritization resultsGene symbolSTAT4TERF1ATXN1CXCL12CISHSRGNRBMXAPOESMARCAD1HOXC11ABCA1AMOTHIST1H1BTPM2ELK1IARSPTCD3CDC73PSMD9SH2D2AATG16L1BMP2IRF8RTF1KHDRBS3ATXN2ISL1MID1PMS2PDE6G
Genes (11): ACSBG1, STAT4, TPM2, SP2, SDK2, SEMA3D, S1PR5, ISL1, ABCA1, GAPDH, BMP2

Column: mmr-14-05-4099.nxml--ToppNet
Genes (30): ELK1, BATF3, ABCA1, EPCAM, CXCL12, LPAR3, CALCA, WLS, IARS1, LAMA4, VLDLR, PMS2, STAT4, IRF8, DDR2, BMP2, S1PR5, FBXO22, APOE, SSTR4, MGAT2, AMOT, CISH, WWTR1, ISL1, PSMD9, MYO18A, GFRA3, ATXN2, ATG16L1

Column: mmr-14-05-4099.nxml--Unnamed_5
Genes (30): ABCA1, ATXN2, PDE6G, CXCL12, PTCD3, IRF8, ISL1, PMS2, SMARCAD1, BMP2, KHDRBS3, APOE, CDC73, TERF1, IARS1, SH2D2A, CISH, MID1, AMOT, ATXN1, PSMD9, HOXC11, TPM2, RTF1, ELK1, SRGN, RBMX, STAT4, H1-5, ATG16L1
